Gene lists read by software from the paper's tables and supplementary files (Rummagene). Names were converted to human gene symbols, whatever the organism studied; row order is not kept.

Genes (7): CALM1, CD7, CLEC2B, JAK1, KLRF1, PLAC8, SH3BGRL3
Column: tcr-12-05-1270.pdf-4-Unnamed_0

Paper: PMC10248582
